Paper: PMC11889630
Gene lists read by software from the paper's tables and supplementary files (Rummagene). Names were converted to human gene symbols, whatever the organism studied; row order is not kept.

Column: mmc1.xlsx-b-Protein_DEA_ORG-L_vs_EB-Supplementary_Data_1c_Bulk_protein_differential_expression_analysis_in_ORG-L_vs_EB_samples
Genes (1193): PSMA5, ADD1, ATP6V1A, ISOC1, ANXA1, APP, EML4, KRT5, USP14, NAP1L4, UGDH, PHF5A, YWHAH, KRT13, VPS35, DHCR7, AK4, CNDP2, DHX9, COX5B, SMARCA5, DARS1, SLC16A3, RBBP4, AK2, EPCAM, SCP2, COL1A1, MDH1, RPL7, IGF2BP2, NSFL1C, YBX1, RPL36, DDX39B, PDK1, MYH16, LMNB1, NID2, ADH1A, HADH, SDHA, RPL17, PGK1, CTBP1, AKR1B1, HACD3, SLC25A11, MYH4, GNB1, HNRNPH2, DNAJA2, SNRPD3, TARDBP, SURF4, TMED9, FUS, MBOAT7, PSMD13, CAD, GYS1, DDX3X, MCTS1, PDXK, LMNB2, PRMT1, KRT2, IMMT, TSNAX, PHB1, GMPS, BCAT1, NOP56, DDX1, POSTN, AIMP1, ALDH3A2, RPL23, SND1, HMGCS2, ELOC, ATP5F1C, CRABP1, PSMC6, RACK1, SRSF11, BZW2, AGRN, KRT18, SSB, ELAVL1, OLA1, NAMPT, CALR, PSMC2, PPIC, EIF3L, PSMD1, CCT8, TALDO1, CORO1C, HMGA2, ARPC5, ANXA4, ERP29, NUDCD1, SCARB2, MLEC, NDUFA9, TRA2B, SRSF7, HNRNPUL1, WDR1, SRP14, PCNA, PEG3, P3H1, CAPNS1, ALDH18A1, DDX6, OAT, RPL9, PTBP2, GSTA2, SNRPE, PRKACA, PTGR1, RPL34, COPB2, DAZAP1, TAGLN, ATP5PB, LTA4H, ALDH4A1, ACTBL2, RPS20, ALDH1A1, SARS1, SNX2, MYL3, FGG, ASPH, FAM114A1, ETFB, ZNF326, CCT3, CKAP4, NAE1, VTN, ACSL3, PDCD6IP, YWHAG, ALDH7A1, SNRPA1, RPL15, LRRC59, HSPA5, EWSR1, SLC25A3, S100A13, SNU13, ARL3, RAB10, PMM2, RPL27A, FARSB, KIF5C, UQCRC1, GLOD4, CCDC7, CCDC144A, SEC13, SSR1, KRT74, COL3A1, HSPD1, HNRNPDL, CYB5R3, ESD, AKAP12, HSPE1, AP1B1, KCTD12, RCC2, ETFA, GLO1, GNG12, TMED10, PFDN5, PA2G4, GNAI3, ACTN1, NARS1, HP1BP3, FABP5, DHX15, CYCS, CTNNB1, EVPL, CAPZA2, PPP2CB, KRT79, EEF1G, PSMD2, PCBP1, RPL32, NUMA1, RPL5, HNRNPU, SNRNP70, EIF4A3, TMSB4X, HDGF, FUBP1, CBX5, RPS11, DDOST, HSD17B4, ATP2A2, ALDH2, SNX1, SEPTIN10, TXNDC17, NEXN, PAFAH1B3, ACP2, AHSA1, PPP1CC, HYOU1, PTBP1, LAMP1, PFKM, EEF2, ARHGAP1, HK1, HSP90B1, MYL6, PSMA3, ABCF1, PSMD9, SLC25A13, RPLP2, GALC, ACTN3, KRT1, USP5, SUMO3, GLG1, CIRBP, H2BC5, AP1G1, P4HB, AFP, PRCP, EIF3B, PGAM4, ZGRF1, GLB1, FBXO2, H4C1, COL2A1, SFRP1, PLTP, ATP5F1B, UBE2K, PCMT1, VAT1, LAP3, RPS10, DECR1, RPS18, LASP1, DGAT1, RPL18, BASP1, CRMP1, LAMB2, PPP1R12A, ALDH9A1, CCT6A, RPL10A, HSPA1A, CSNK2B, GFPT1, PRDX4, H2AC11, NDUFS1, TM9SF3, TAF15, ENO1, LDHB, GSN, RPS7, ARF3, PALM2AKAP2, VAPB, TGFBI, SAR1B, RPS28, FSTL1, SRSF3, HNRNPA2B1, ERH, UCHL1, SF3B1, SERPINB6, MCM4, PSAP, COL14A1, NCCRP1, RAN, ALCAM, DNM1L, SUCLG2, SUCLA2, SORD, PRDX3, CTSB, GSTM3, NPEPPS, LIN28A, RHOC, CHGA, IDI1, MYH7B, LETM1, SPCS2, DPP4, ENO3, CAMK2D, PEBP1, UBE2I, SRSF1, TPM1, RPS13, PFDN6, MCM3, TRIM28, ATIC, PGM1, PDIA4, PDHA1, KRT10, CRABP2, CPNE1, SEC24C, TNC, EIF3A, FABP1, VCL, MSN, PABPC4, ACLY, RPL7A, STOML2, GRID1, ATP2B4, SMS, CRKL, GNS, DLD, GALK1, SP100, RAB14, RUVBL1, RPL26, MYL6B, MTAP, PRDX2, DDT, YWHAE, CORO1B, BANF1, MRTO4, RAB11B, RPL22, EIF4G1, PSMA2, KDM1A, LGALS7, CFL2, RPS3A, COL6A1, CAT, KIF5B, DES, ACO2, MCM7, TSLIG3B, ACTR2, MYL4, MYH13, RPN2, RTRAF, TXNL1, ANP32A, DYNC1I2, NUCKS1, TCP1, GNPDA1, RBMX, NAPA, FKBP11, EPRS1, ATP5F1A, ACOT2, ACSF2, ANP32E, RPL36A, SNX12, ATP12A, BAX, COX7A2, PSPC1, BLVRA, DDX5, HNRNPD, ESYT1, UQCRB, STRAP, CAPN1, BCAM, GSTO1, ACTN2, P4HA1, MYO6, ECHS1, HRC, AK3, SRSF4, MYL9, UNC45B, PAFAH1B2, DSTN, IARS2, CBR1, CBX3, HDGFL3, IDH3A, DSC2, HIBADH, RNPEP, EIF4H, OXSR1, PRKAR2A, PFDN2, AKR7A2, CCT4, PHGDH, MYL7, VDAC1, TOP2B, VIM, ANXA5, ARPC4, MDK, MPST, ADD3, GTF2I, HNRNPUL2, NID1, SERPINH1, PABPC1, CKB, RHOA, PSME2, ADRM1, CCT7, PSMD12, RAB5C, KHDRBS1, ATP5PF, YWHAB, EIF4E, PREP, PDIA3, PEA15, RBM8A, PSMD5, GRHPR, SELENBP1, SNRPC, RPS16, NDUFS3, PPIA, RBPMS, MAN2B1, COL4A2, CLIC4, TMOD3, TMT1A, FABP3, TMED2, ETF1, PLIN3, MFAP2, SLC16A1, PAFAH1B1, BUB3, CTTN, LGALS1, NDRG1, PSMB6, ANXA8, NDUFA5, TPM4, CCT2, MSH2, CEP135, PYGM, S100A8, ERO1A, LAMC1, PNN, NNT, MAGOH, PFKP, HTRA1, NUDT5, PYGB, BSG, LDB3, HNRNPM, COL6A2, PGRMC1, ACAA2, HNRNPC, HEXB, CSE1L, RIDA, RNPS1, ATP5PD, PRKCSH, SLC2A1, PITPNA, GM2A, IPO5, SEPTIN8, SERPINB3, SSR4, ACADVL, IMPDH2, PRKAR2B, TMPO, MGST1, UBE2N, ANKRD12, SFPQ, P4HA2, TEKT5, KRT78, PFKL, GSTP1, PRPF19, ACAA1, RCN2, TAGLN2, ARHGDIA, GAA, NAXE, EIF6, FTCD, EIF2S1, HNRNPA3, UBE2L3, CDC37, ARRB1, ARF4, PXDN, NPM1, DBNL, SEC22B, XIRP1, PYCR1, PCBP2, SNX3, GNAS, MMP2, CLU, HNRNPH3, YTHDC2, HNRNPR, ARPC3, EIF2S3, ATP5MF, PFN1, HDLBP, RO60, PODXL, DBI, LONP1, COPB1, ITGB1, TUBB6, MIF, CALU, CDH2, LDHA, GSR, AARS1, ARF6, AFG3L2, GARS1, USO1, KRT19, PSMB1, APOA1, GSTK1, ACTB, SRSF5, RTN4, CCT5, RPL18A, LAMP2, CSTF3, ACO1, IQGAP1, POLR2H, NME9, MATN2, HSPA8, NIN, KRT14, TOMM22, FKBP10, XRCC6, CAND1, COL18A1, FHL1, MYLK3, ATP1B1, SYNCRIP, PAICS, CMPK1, GOT1, DNA2, RALGAPA2, PARP1, CBX1, VCAM1, KLHL41, SRI, SRSF6, PGD, PRMT5, YWHAZ, SLC25A12, RPL10, DSG2, RPS6, PSMA6, RPS17, PCK2, RAD23B, RRBP1, TKT, RP1, SEPTIN2, MYH10, CTSC, RAB1A, CLIC1, LAMB1, KRT20, BZW1, PACSIN2, NAGA, WARS1, GDI1, UQCRC2, S100A10, ANXA11, HSPB7, VDAC2, PUF60, PSMD11, APEH, COPE, PABPN1, XPNPEP1, RPLP0, PGRMC2, RPN1, MAPK1, QARS1, VDAC3, ARL6IP5, TUBA1C, MYH7, EPHX1, DPYSL2, PHB2, RNH1, EIF4A1, COPG2, C1QBP, NEBL, H2BC11, YARS1, SET, IST1, PSMD6, CIAPIN1, RPS4X, GDI2, ASAP1, FGB, RPL19, KHSRP, OGDH, AQP1, EEF1B2, SMARCC2, SPINK5, ERLIN1, MYH14, SPRR1B, CLTC, CUL3, AIFM1, PPIH, NCAM1, SEPHS1, MAP4, MYBPC3, SERBP1, CRIP2, RPL14, RPL13, GNAL, PTMA, LRPPRC, ACTN4, APEX1, UGP2, GRN, ALB, HSDL1, PCCB, LUC7L3, ACY1, NACA, SSBP1, NEFM, NES, RBP1, KTN1, SEC23A, EZR, DDX21, NIPSNAP1, FH, ASL, PANK4, PLD3, DEK, MSH6, GLUD1, ATP2A1, H1-2, RPS3, RHOT1, TBCA, EMILIN2, SF3A1, PTPA, SRPRB, SCRN1, AP2B1, RPLP1, FUCA2, EPB41L3, U2AF2, AK1, MT-CO2, PSMD14, AKR1A1, RAB7A, PSMB4, GATM, ALDOA, DDX39A, RPSA, GLRX3, PDLIM3, MATR3, GORASP2, NPC2, GPX4, GNAI2, DNAJA1, PLOD1, CS, FBLN2, MTHFD1, CUTA, H1-0, SLC25A5, CAP1, COPA, CPNE3, DLST, ACADM, RPL4, YWHAQ, SERPINB9, TPT1, HSPA4L, SF3B2, API5, FBL, PSMB2, PABPC1L, RPL23A, GNB2, KARS1, ALYREF, ECH1, DNAJB11, LYPLA1, UCHL3, SRP9, COTL1, MYADM, TXNDC5, SUPT16H, XRCC5, QPRT, TXNRD1, SNRPA, PKM, DDX17, H3C15, COX4I1, RANBP1, RIC8A, RPL13A, PSMC1, IGFBP3, MACROH2A2, CAP2, CANX, CYRIB, HEXA, FERMT2, OTUB1, PPA2, THBS1, INS, MARCKSL1, RPS2, KRT9, HNRNPAB, RPS14, MARS1, AP2M1, CCAR2, RPL24, MTPN, RARS1, NDUFV2, NONO, IDH2, SORBS2, RPS9, CA2, PTGIS, NUTF2, G6PD, CALD1, FKBP4, ACP1, KPNB1, CPS1, RCC1, RPL3, RAB15, EIF5, IARS1, PSME1, RBP2, GAPDH, UBA2, TPP1, FHL2, LPP, LCP1, NDUFAB1, PKP2, IPO9, MACROH2A1, BDH2, SF3B5, HSP90AB1, RAB2A, LOC102724023, PGM3, PDHB, STMN1, TGM2, HNRNPL, CAPG, KRT8, KRT17, CHD4, SERPINB8, SPARC, ATP1A1, JUP, S100A14, ILF2, TNPO1, SLC2A3, RBMXL3, HAPLN1, CTNND1, SUB1, ACAT1, CTSZ, DPP7, LGALS3BP, RHOG, SNRNP200, APRT, DDAH2, EIF4G2, RPL27, UBE2M, TP53BP1, DCTN2, FAM162A, PPA1, GFUS, TNNI1, TMOD1, CPSF6, RPS15A, UBA1, HSPB1, CRYZ, PTK7, HADHB, EIF5A, VIL1, ERLIN2, FIS1, STOM, KRT16, ANKRD35, IDH1, DLAT, DPP3, GGH, RPL37A, GSS, CSRP2, ADH5, RPL30, GRB2, SEPTIN9, MRC2, ACTR3, H1-5, RALY, PHPT1, PLG, MARCKS, GYG1, TKFC, ECI1, GAMT, MYH9, ACOT13, ISYNA1, STT3A, TUFM, MTCH2, PEPD, HADHA, NDUFV1, PCCA, CHCHD3, RCN1, PSAT1, PTGES3, NUCLEOLIN, NUDC, PRKAR1A, ATP1A2, CCDC88A, MTTP, ST13, RNMT, SMC3, PSMC4, MYH8, CACYBP, ATXN10, ACADSB, PRXL2A, RAB3GAP2, CTSD, LRRC47, ASAH1, AIMP2, BKGD, ACSL5, EIF5B, ANXA6, PGLS, PGAM1, RDX, PPP2R1A, PSMA1, ALDH6A1, SH3BGRL, TXN, DDB1, TIMM13, PSMC5, RPL28, TARS1, EIF4A2, SAE1, CKM, GNA13, AHCY, PDLIM5, ADK, SF3B3, AK5, NASP, OPA1, EIF2S2, SSRP1, UBE2V1, VPS26A, RPS8, SFXN1, FBLN1, ADPRS, H1-10, DNAJB1, PARK7, PARG, PSMA7, CAPN2, CHMP4B, PCBD1, HSPA4, ANXA2, SPTB, COL1A2, IGF2, PLBD2, RPS19, BLMH, CUL2, TDRD6, SNRPD2, HSPA9, HNRNPA0, PYGL, HNRNPH1, GPI, RPS27A, RTCB, EFTUD2, CTNNA1, PRDX1, APMAP, EEF1A1, RUVBL2, ARCN1, MCM6, NAP1L1, SRSF10, AASDHPPT, APOA4, IGF2BP3, PNP, SOD1, HSP90AA1, GLUL, GLUD2, HNRNPA1, RANBP3, TPP2, CASP8AP2, RPS26, CROCC, RPL11, CAPZA1, ANXA3, RSL1D1, MYH6, COPS4, RBM39, HNRNPK, NIT2, HNRNPF, EEF1D, F11R, SFRP5, DYNLL1, ALDOC, RPS5, HSD17B10, YKT6, DNM2, GSTM2, KRT86, ENO2, PSMB3, PRDX6, CAPZB, IGF2BP1, GANAB, SLC25A24, HMGCS1, LMNA, EIF3CL, PRDX5, CFL1, RPL8, ACTC1, GART, SGTA, APOA2, SKP1, LARS1, PLOD2, SEPTIN11, EIF3E, PDIA6, NIBAN2, PSMA4, MYH3, PLXNA4, CTSA, AGL, DCTN1, PSMC3, VCP, HMGA1, SRRT, MYH11, EIF3I, PPIB, GPD2, RPL6, SHMT2, NHERF1, ACADS, FSCN1, DBN1, ASS1, TPI1, RAB39B, SAFB, SART3, ACTR1A, NOP58, SEPTIN7, TF, MDH2, TRAP1, AP2A1, GALE, RPL35A, STIP1, RPL12, HSD17B12, SFN, PSMB5, CALM1, PSMD3, COX6B1, EMILIN1, ILF3, MAPRE1, MFGE8, GOT2, PCYOX1, ATP5F1E, HEBP1, DPYSL3, ATP5PO, RAB5B, APOE, S100A11, XPO1, COPG1
